Gene lists read by software from the paper's tables and supplementary files (Rummagene). Names were converted to human gene symbols, whatever the organism studied; row order is not kept.

Genes (1943): PPT1, PKM, MICAL1, MT-ATP6, NBL1, WTAP, CD83, PDIA6, RCAN2, ERLEC1, DSTN, IL4I1, GNAI2, RB1, IGFBP7, MGAT4A, NGRN, SPINT1, C2CD4B, TM4SF1, IFI30, CD151, ICOSLG, TASL, NAMPT, ARL4A, MAP1B, ANKRD13D, MIS18BP1, ZFP91, TBCA, SSTR2, KDELR1, DENND5A, LRRC10B, H3-3A, NHERF1, ZFHX3, LILRB4, NKX6-1, SMCR8, NCALD, HLA-DQA2, ZFP36L1, WASF2, IL1B, BRD4, MT-ND4, NCF4, TC2N, MT-ND5, DMKN, CTRB2, HMOX1, HPS3, CRTC2, TUBA4A, MAPK8IP2, PLA2G12A, GSTA1, TIPARP, AP5B1, ITGAE, TGFBR1, MAFB, CKAP4, GABARAP, ATP5F1D, CLPS, HSBP1, BTBD3, GLRX5, TRIM8, CBX6, ATP6V1G1, MAST4, SYK, FOXA2, BNIP3L, PHIP, RHOBTB3, RPL19, RRAS2, SERPINA1, FNBP1, CPE, PERP, TSPAN14, ARID3A, PDE4B, RPS15A, CTSD, AIG1, STXBP1, CLCN7, CYTH1, NPDC1, PYCARD, P4HB, TTYH3, MTPN, GNPTAB, MANF, TMEM123, PNISR, CASP4, IL32, GOLIM4, TENT2, SURF4, SNRPN, EPB41L4B, EIF3F, GP2, DCXR, COPRS, ITGB2, GAS7, TRIM25, HMGB2, PAM, SORBS2, ELAPOR1, RUNX2, ARRB1, MRPL42, CCDC71L, XBP1, KMT2E, FNIP1, FOXO3, PLD3, RNF213, SLC7A7, MAL2, PAG1, TUBB3, TLE5, RPS11, PFN2, SNAP23, PTPRJ, HLX, PBX1, RPS23, OCLN, ZFAND5, SGK3, CD37, CLDN7, AKR1C3, PMVK, TUBB4B, SLC8B1, DUSP1, GASK1B, CFAP36, HADH, ASAH1, TTC3, PRELID1, EEPD1, CD14, SDC4, ZFP36, HLA-DPB1, SELENOP, OCIAD2, CALY, MAP1A, OSTC, ZNF428, HSD17B12, NFIL3, HES4, EFNA1, PATL1, SOD1, MYH14, REG1A, ZMIZ1, RPL15, REEP3, SELENOK, TFPI, CCN1, PIK3R5, HLA-DRB1, GSN, PNRC1, CYBA, GPR34, ARID5A, BEX2, OGFRL1, IFT22, DNAJB9, SERPING1, PPIA, NUDT1, FAM171B, PRDM1, DPP9, MAF1, BEX4, PMP22, ZNF106, RAPGEF1, MAP9, HMGB1, RNF13, PILRA, BAG1, TMEM138, DYNLT2B, ATP6V0B, C1QL1, CASP1, SERTAD2, NDUFS6, DUSP26, PTPN7, LY96, POLD2, NPC1, FXYD6, SERPINB9, RNASE6, DUSP6, COLGALT1, SLC7A8, CARD16, IMPA2, HMG20B, FCGBP, SNU13, BCAR1, CD84, ADIPOR1, CELF2, ARRDC3, PGRMC2, SLC31A2, RPL29, NDUFS5, TMED6, ALDH3B1, ICAM1, HSPD1, ALOX5, FXYD3, CTSS, OSTF1, ITGB5, HCLS1, MGLL, ENY2, HSP90AB1, PNLIPRP1, ITM2B, SWAP70, RIN3, NUCB2, DAD1, NEDD4L, DOCK4, GRK2, MYO6, PTPN11, RHOC, CYFIP1, TFPI2, LCP2, WASHC4, EMILIN2, ETS2, OAZ1, MEIS2, ABI2, SYNE2, ANXA3, ATP6AP2, JARID2, SPI1, HLA-DOA, HOOK1, HSPA8, TSPAN4, MRFAP1, LSM7, EGFL7, ABTB1, ZNF593, DOCK11, CD63, PSMC5, C1QTNF4, FOS, AVPI1, NDUFAF8, EIF4A2, PALLD, MDK, CLDN10, HABP4, NFKB1, SOAT1, SYP, ADIPOR2, CNN3, KDELR2, PSMB1, SGPL1, RP2, CSGALNACT2, RPL13, SVIP, RPL39, ROCK1, RIC3, BTF3, LCP1, CYP51A1, DBNL, ARAP1, MPV17L2, COL18A1, CD53, BLOC1S1, CMTM8, OGA, PLEKHA1, HSP90B1, KIF3A, VWA5B2, STMN2, CLGN, PARP4, RILPL2, KIF21A, TMED3, CKB, LRP10, LDLR, NRP2, TCIM, KRT18, ANKRD9, C1orf54, VSIR, REG3A, GNA13, SNX30, VIM, NR2F2, IFNGR1, MFSD1, LLGL2, CLDN12, BACH1, IAPP, IFI6, TBK1, MS4A6A, STX7, CORO1C, SLC16A10, NR4A2, TACC1, GNAS, SAMSN1, MAP3K1, SRPRB, TUBA1B, PRDX4, TGFBI, PLSCR1, CRTAP, GABARAPL2, MAT2A, CCSAP, SLC4A7, SMCHD1, IFI16, LY86, CMTM3, MAPRE3, HIGD1A, TNFAIP2, PDPN, TTL, NRIP1, NEBL, YES1, PLEKHO1, ABCD3, PEG10, NDUFC1, KRT8, SSBP4, RBFOX2, TNFRSF12A, KLF4, AMFR, RPL26, P4HTM, CAV2, SPINT2, C1QA, PSMB5, M6PR, GYPC, FBXW11, RPL28, ST3GAL6, TPT1, PDLIM4, SND1, SEPTIN6, PRSS23, HLA-B, SNAP25, CST3, HLA-DPA1, SNX2, KRT19, BACE2, PPDPF, MID1IP1, PTP4A2, GPR183, ECI1, FAM222A, RBMS1, FAM229B, PLK2, SYNE1, RAB11FIP1, UQCRQ, DLK1, PDAP1, KIAA1217, SSH1, SLC7A1, HCST, QPCT, ZNF207, KCTD20, SLC39A14, CACNA1A, STK10, RHOG, VKORC1, CAST, STAG2, COTL1, NOP53, GADD45B, TIMP1, CPA1, FAM131C, CUZD1, RAB3B, TMEM208, MYO9B, MYO5B, RUNX1, NEDD9, CADPS, DENND2B, CIAO2B, SMDT1, RPL23, WDR26, HLA-DQA1, SNX18, ADAM17, GNAO1, CRELD2, IDI1, CRH, NCKAP1L, AMY2B, HECA, RNPEP, BID, ATP6V0C, PABPC1, RPS18, CDC50B, TTR, CREBBP, IRX2, TNFSF13B, WFS1, MS4A7, RTF1, HNRNPA2B1, FTH1, EEF1G, USF2, STAB1, SOD2, ARHGEF12, NCF2, IL10RA, KIF3B, SMOX, SEPTIN9, CTSZ, BMERB1, CFLAR, NCOA3, GCLM, HOPX, ARPC1B, HLA-E, CD46, ADAP2, RASSF2, LYZ, GAB2, TCEAL2, RABAC1, NHERF2, FBXO21, EDIL3, PHB1, TLE3, C12orf57, THEMIS2, RIIAD1, CPM, DOCK2, CAP1, PTPRK, WFDC2, CEBPB, CDC42SE1, LPP, ZNF267, SCPEP1, CCNG2, TAPBP, TMEM106B, TRIM38, FOSL2, ALG5, PPIB, NAGK, FXYD2, ACSL4, METRN, ALDH1A1, CIAO2A, CELA2A, USH1C, STRAP, CYSTM1, SQLE, HLA-DQB1, DDX1, MDM4, SLC5A3, LPCAT2, PHGDH, KBTBD8, ZNF350, SH3BP2, SSR2, PPP2R5C, EIF4EBP1, COBLL1, A2M, CALD1, NDUFA13, FAM20C, CHD2, DUSP10, HK2, UPP1, RPL32, THBD, EEF2, PKIG, EEIG1, MKNK1, PARP14, DHRS2, MPEG1, MBP, TLN1, PNLIP, SNX6, MRPS33, KLF13, BAD, MOB1A, CLEC2B, NINJ1, MRAS, TJP1, SGCE, PEMT, RASGEF1B, MYEF2, KIF5C, PLCXD3, DPP6, PAX6, CALCOCO1, TPPP3, TXN, ARHGAP5, SYT13, CALR, SYNPO, ATP5IF1, PNMA2, RPL9, ZNF326, PCDH17, CSTB, NCOA7, DEPP1, STXBP2, PTPN6, PREX1, TFF3, PLA2G1B, NFATC2IP, COMTD1, SAMHD1, PABPC4, PTK2, LPAR6, PPA1, COL6A1, FOSB, RASD1, SCGB2A1, RPL11, C3, S100A6, CKLF, LGALS1, LACTB, EGR2, IER3, ITPR2, HNRNPUL1, MTDH, COL4A2, LSR, VGF, PGRMC1, RETREG1, SLC6A6, RAB34, NEUROD1, CTSH, BST2, ANXA1, ATF5, SLC7A11, OCIAD1, DAPK1, PLTP, RAB32, MANBAL, DSG2, NOTCH1, IRF2BP2, TSPO, ARL1, ARPC2, RNF135, YIPF6, MAF, CXCL3, IGFLR1, IFITM3, RPS20, MICOS10, MXD1, CPA2, SMIM22, HNMT, ARL2, EID1, ODC1, CLCN3, DAB2, MRC1, CCT8, P4HA2, HLA-A, NHP2, GOLM1, FABP5, TDP2, CFDP1, PTPRN, TUBB2A, SKIL, PLP2, GRINA, FMNL1, FGD6, ADGRG1, BEND7, NFKBIA, GSTO2, CARD19, CTRC, CSRP1, TMEM50A, AFDN, WAPL, CEL, CLDN3, LATS2, KDM3A, USP15, CALHM6, NFIB, CNPY3, INA, MAP2, PAWR, TGOLN2, UBE2A, SCG2, LAMP1, EVI2B, GOLGA2, MT-CO3, NOVA1, LHFPL2, PCP4, POLR2H, ABHD14A, ETV3, MTMR14, PRR7, RCOR1, NAAA, ASPH, GNA11, IGSF6, ABHD12, ROMO1, PER2, RHBDF2, SSR4, ADAM28, ITPR1, PIAS1, UCHL1, LAPTM5, PLXDC2, CD9, HSD17B11, CLTB, CASTOR2, RPL3, IFITM10, LAMTOR4, IER5, TPI1, CCNI, NEMF, RBPJ, BTG1, ATP6V0E2, SERPINA3, RAP2B, CSF3R, LMTK2, GAA, STXBP6, TRA2B, ARCN1, HOOK3, PSMB9, MT-ND1, UCP2, TGFBR2, TLR1, BCAT1, RAB31, CD74, TMCO1, HINT1, SH3YL1, LARP6, RUFY3, TRIB3, FERMT3, GAD2, NACA, TM4SF4, PRMT1, C1R, CORO1A, TPRA1, YWHAB, GGA1, RPL22, NPC2, MNX1, DNAAF9, MACROH2A1, CCT7, GSE1, GFPT1, BCL2A1, ARSG, IER2, LMAN1, PPIF, CELA3A, DOCK8, TMEM14A, UTRN, GPCPD1, ERG28, PRXL2A, CNPY2, PCLO, MANBA, C18orf32, LMCD1, RESF1, SLC30A8, SDCBP, RPS10, TREM2, ATP9A, GLIS2, TUBGCP2, VAMP2, RGS10, STX6, SCG5, SMPD1, SORL1, ST3GAL1, CYBB, ATXN10, NR2F6, RBP4, PRMT2IP, CTSA, PLPP5, ADAM9, MLF1, LRP1, CEP15, MAP3K13, SPCS1, GPR137B, ABR, FDFT1, CLU, AKR1B1, RAB25, SEC24D, TSTD1, SHC2, IL6ST, DSP, ALOX5AP, CLDN1, C1orf122, MAN2B1, ZEB2, PDLIM2, POLR2K, RNASE1, RGS19, ARRDC2, FZD3, SCOC, CPNE3, APH1A, TSPAN7, STAT5A, CDC42BPA, CERT1, AP2S1, DAG1, TSPAN13, SOX4, BEX5, TUBB, CSTA, CFAP65, C1QB, NUPR2, MARCKSL1, CSF2RA, SMAD1, ARL3, GADD45A, GRK3, NDUFAB1, FAM167A, DCP2, NABP1, LCN2, UBE2B, DYNLL1, SMIM3, LST1, SEM1, KCNK1, PSD, MDFIC, AHR, ZNF385A, FAM3B, GRB2, EIF4A1, PCSK1N, NDFIP2, TCF25, MYL6, ARHGAP30, ZFAND6, ERLN, RPL23A, PHLDB2, COPZ1, SYCN, BHLHE40, SMIM24, MORN2, ANKRD12, SLC43A2, BSCL2, GLA, LMO4, PI4K2A, RPS27, RBM39, TMOD1, INS, CTNNBL1, TPGS1, CHID1, NDUFA12, PURA, MKNK2, RAB8B, RPS6KA3, CALM1, ADPGK, RREB1, CDH1, RORA, ZBED11, CEBPA, IL6R, BEX3, TPP1, EI24, HINT2, NME4, PLPP2, LTBP3, UBE2D1, MYL6B, BMF, CCL3, UBE2D3, PPP2CB, PELI1, DHRS3, LPXN, SOD3, VOPP1, TNFRSF14, LDHB, TSPAN33, APLP2, RGS9, CLDN4, GSTM3, FCGRT, EDF1, KLF6, APOH, SLCO2B1, PDK1, RAN, RPL12, ZBTB43, NR1H2, UGDH, KTN1, C6orf62, OSER1, REG1B, PGD, CD109, SDF2L1, RNASET2, GABARAPL1, PLEKHM2, ATG16L2, ERH, ISCU, CBL, PXDC1, CA2, ITGA4, SPCS3, ARFGAP3, KIF1A, BBLN, PARK7, CRYAB, DNAJC12, ARL4C, IQGAP1, CTSC, CHFR, PCBP1, SLC35E3, STK17B, PCSK2, NDN, ASPHD1, SPHK1, LIPA, ARPC3, PRSS1, TESC, TMEM219, ADIRF, PDGFC, NRBF2, ENG, CCT3, MYO1B, COX4I1, SCGN, MSN, RCN1, GPSM3, NENF, CXCL2, CTNNAL1, STX11, DYNLRB1, HDGFL3, TSC22D1, HBP1, FUNDC2, KLHL24, EPRS1, SLC11A1, CACNA1D, POLR2J3, KIF20B, CAPZA1, PCBP2, EPHX1, SYT5, H1-2, THBS1, CMTM4, DPEP1, MDH2, PPP1R15A, EIF5, PTPRN2, ACP5, SH3BGRL, MAP3K8, ATP6V1B2, CHST11, GPX3, PSMD8, ISL1, FGL2, SEC14L1, NME1, PLEC, BLOC1S2, B2M, SRGN, ITGB1, OSBPL11, CLEC7A, SEMA4A, SLC29A4, CLN8, PCBD1, ARL6IP1, MSR1, ST8SIA4, AXL, BNIP2, SDS, FXYD5, NEURL3, TYROBP, CRMP1, PFN1, ARPP19, YWHAQ, LAPTM4B, MYO1F, EREG, VPS8, ANXA4, CD300A, SNX8, PIK3IP1, E2F3, CYRIB, CYRIA, SH3KBP1, TECR, EMC10, HIF1A, CIRBP, AP2B1, SERPINE2, SMARCA1, AP2M1, GIT2, IARS1, IFT57, TNFAIP3, CD24, CD58, HLA-DRB5, VSIG4, PIM1, PRPF40A, PPP1CC, RFTN1, CETN2, LITAF, TNFSF13, TNFSF10, NAP1L1, CCNL1, YPEL3, MXRA7, TMEM176A, PSAP, WWTR1, PIK3AP1, PFKFB3, PROX1, EZR, NTAN1, AP1B1, MARCHF1, TUT7, ACTG1, SH2B3, EPAS1, IL3RA, DNASE2, ADAM8, FKBP11, STARD10, HLA-DRA, BEST1, BZW1, PTK2B, GLIPR1, ZCCHC2, MGST3, C5AR1, PLXND1, MYG1, GPNMB, TJP2, OPTN, OSGIN2, GNG5, CTRL, PTPN9, ARHGAP18, RB1CC1, CD4, FAM110A, RPL35, IL17RA, YBX1, CD48, IL13RA1, CYB561A3, KCNK3, IFNAR2, CHGA, HEXA, POMP, UNC93B1, PIGP, FNIP2, SRXN1, STAT2, ZNF292, MRPL40, RPS16, LRATD2, HLF, DUSP8, SLC66A3, MAPK10, HYOU1, PDCD5, ZNFX1, PPL, SLC2A3, GSTO1, MUC1, SON, CPVL, RUNX3, CFL1, GPRC5C, LYN, FCER1G, PDP1, SP3, PLBD2, FGFR1, TPD52L2, MAP3K2, PCSK1, SEC61G, BEX1, ERO1B, IGFBP2, KIF9, RPLP2, TEAD1, ACER3, AIF1, PDGFA, GNG4, KLK1, HAVCR2, CYB5A, DAP, ITGAX, ZFP36L2, GPX4, TLE1, RSRP1, HSPA5, COX7A1, RPS14, KLF7, SYT4, MIA2, FGL1, ERRFI1, TALDO1, MORF4L2, CXXC4, NICOL1, TRABD, ADA2, CIMAP3, APLP1, MAPK8IP1, PIK3R1, NUMB, SPAG9, RAB11A, CISD1, DST, CD33, CHMP4C, LSP1, TSPYL2, ABCA1, PSMD14, PTPRE, HSPB1, SOCS3, DDX5, THOC7, WSB1, ARHGEF1, RPS6, CARHSP1, TOM1, LURAP1L, RNPEPL1, EZH1, SFT2D2, IQGAP2, PRSS3, CBX3, CEP170, TPM1, TSPAN3, YWHAE, C1orf162, PLK3, CTNNB1, GBP2, F10, TMEM54, TRAF4, PMEPA1, WNT4, RGS1, BSG, P2RX4, GALC, CTTN, PSMB7, PFDN5, NDUFB2, LARS1, KDM7A, CYCS, AP1M2, BCAM, RPL27A, DEFB1, LAIR1, SEC61A1, STK4, CHGB, GMFG, NUDT9, ARPC5, COX7A2, MDH1, SYT11, TIMP2, CD86, ALDOB, NAA20, MERTK, LIMS1, MARF1, RELT, SLC38A2, SLC39A7, ENPP2, SELENOM, MEF2D, LMO7, FNBP1L, MYO5A, NCKAP1, RPL37, CHCHD2, PRDX2, TUBA1A, HDDC2, GNB4, SEC11C, RNF144B, TMSB4X, RPS12, TFEC, PRDX5, SLC16A3, SUCO, IL10, NR4A3, CRIP2, RAB20, LARP1B, FLNB, SSX2IP, PLEKHO2, IDS, NECAP2, TBXAS1, SETDB2, TXNIP, FCGR2A, IFNAR1, EEF1A1, ELF3, PDZD8, NRXN1, CXCL8, RPL30, SUN1, FUS, TYMP, ZKSCAN1, CIBAR1, PEPD, AOPEP, SYT7, QDPR, MMP14, REG3G, PDIA3, CSF1R, ENAH, ARFIP2, TMSB10, TGFB1, RPS27L, CORO7, DPCD, RPS24, ELL2, MGAT1, CHD1, SAR1B, NCOA4, CDC42EP1, RPS7, AGPAT5, DDI2, LIMA1, LONRF2, SYF2, CD302, TNFRSF1B, DSE, APBB1, MAGED1, REST, CTSL, RASSF5, MEAF6, ARHGEF2, RPL36A, LRP11, CELA3B, GCHFR, MAP3K3, ZBTB1, RNF145, C15orf61, TMEM258, SBDS, BRCA2, MGST1, APOC1, CASP8, RAF1, RARRES2, AK1, HDLBP, CFD, RPLP1, PLCXD2, FDPS, SEC61B, TCEAL4, CHPF, ATG2A, NFKBID, IGF2R, RAP1GAP, SUMO3, RAC1, MAP7, TBC1D2, GPRIN3, DSC2, CXADR, LGMN, PRSS2, SLC17A5, DDHD1, RPL21, SGTB, MSMO1, CCDC88A, GLUL, NRCAM, ALPK3, CXCL16, OSBPL8, DNAJA4, PLAUR, CBX5, IGF1, FBXO2, MARCHF2, GABRB3, RRBP1, HSP90AA1, ACSL1, CAMK2N2, EBNA1BP2, S100A8, MYO10, TGIF1, CRYBA2, GCG, MPP1, SNRPF, AMBP, FBXO17, MCL1, PLS1, GM2A, PET100, ZBTB20, MAP3K20, SEMA6B, CD163, PRRC2C, RNF149, KCNAB2, HSPA1A, PLIN2, NUDC, CEBPD, LEPROT, CD99, CAT, ARHGAP29, SGCB, ARRB2, EVI2A, TMBIM6, ECE1, EPB41L3, FYB1, H2BC21, SH3PXD2B, VDAC2, MMD, NPL, CYB5R4, SGK1, SPNS1, NFE2L2, CNTN1, TAOK3, AZGP1, S100A9, NOTCH2, SELENOI, CCDC85B, NKX2-2, TIMM13, SAT1, CHMP1B, ARL8B, CNKSR3, TERF2IP, SIPA1L2, NUP214, DDR1, APP, SRRM2, PDIA2, BOLA3, CYB561, CTRB1, PODXL2, POLE4, HLA-DMA, FAM107B, LACC1, BCL3, AMY2A, CDC42, SPATS2L, INPP5D, PID1, NDUFAF2, B4GALT1, ATP6V1F, NIN, PPP1R18, CELA2B, RAP1A, LIMCH1, BASP1, PLEKHA2, C1QC, RFK, NAGA, PPP2R1A, HCK, PATJ, PTPRF, DMXL2, CYP27A1, UCHL3, SYNGR2, PEBP1, RPS19, RAB3IP, ARHGAP45, UBA52, GNG12, IL10RB, RPL27, CUTA, GNS, C14orf132, FSTL1, S100A16, HRAS, JUNB, APOE, POLR2I, ACOT9, NEK6, IP6K1, NDUFC2, NPTN, PTPN12, RPL10, PHAF1, PLEK, AGAP3, SRP9, PDE4DIP, TMEM238, ARPC5L, SLIRP, GAMT, RPS25, SCG3, RPL38, C12orf75, CD68, SYNJ2, PLA2G15, SRRM1, VWA1, SH3BGRL3, CREG1, NSMCE1, CAMK2N1, TLR4, SLC15A3, ZNF331, DDX3X, ANAPC16, OLR1, MBNL1, ARHGAP21, RPS13, OTUD1, CNIH2, RASSF3, RIPK2, MS4A4A, MMP9, ZNF511, GNAI1, IRAK3, PLOD2, FEZ2, WIPI2, PSMC3, RCBTB2, MAP1LC3A, MACC1, RNH1, GLRX, AREG, MT1E, EPCAM, HMGN3, C11orf96, ZSWIM6, BNIP3, EMP3, SLC7A2, ID4, RHOA, CCR7, RBP1, ITM2C, CHPT1, PHPT1, ARHGDIB, EP300, SGMS2, SLC25A24, TCIRG1, HEXB, ATP1B1, S100A13, KRT7, POLR2A, PLA2G7, FUCA1, RNF24, MT-CO2, DAZAP2, CCL3L1, SKP1, TPD52, ABCC8, PHLDA1, KIAA0930, CXCR4, IRAK1, CD320, NPY, TUSC3, POLR2L, RPS3A, SNN, VMO1, MOB3B, MITF, SELENOW, WIPF1, ARX, PIK3CG, METRNL, WASL, MIF, HLA-DMB, SIRPA, ABLIM1, EEF1B2, NDUFV3, SAMD5, MFSD12, PTPRC, ITSN2, ZYX, SLC31A1, PAK3, PARM1, IKZF1, AGO4, PDLIM1, MAGEF1, SPINK1, GNG11, APBB1IP, NDUFV2, REL, QKI, LAPTM4A, BRI3, TMEM9, DNAJC10, ZFC3H1, SURF2, GC, MSI2, HSPE1, LGALS3, LGALS3BP, CTSB, ANKRD65, ATP5MC3, AHI1, RAB5C, NDUFB6, CCL4, PITHD1, CAMLG, ALDH2, JAK1, GRN, RBM4, CREBRF, FRMD4A, TXNL4A, PABPN1, ACIN1, RGS2, MT-CO1, DENND1B, ATP5MC1, USP2, COX8A, PTPRA, ATF6B, PDK4, YIF1A, RPS21, ARHGEF35, PPP1R1A, ABCG1, TMCC3, CPLX2, NRP1, GNAQ, S100A4, PELO, NFASC, PHACTR1, YWHAZ, TMEM59, UBE2R2, ATP1A1, CYTIP, TRNP1, IL18, IRF8, H1-10, TCEAL9, AMPD3, DRAM1, TMX4, RPS2, HLA-C, ZNF483, PGK1, CMTM6, RPL10A, LGALS9, PTGER4, FOLR2, SERPINI2, TANK, RPS29, PSEN1, MUC13, EEF1A2, TFPT, FTL, SPTBN1, IRF2, ALB, PICALM, PLEKHB2, SNRPD1, SNRPE, ARFGEF3, CACUL1, CEP135, TCEAL3, KYNU, AKAP13, BMP2K, TMED10, BACE1, FOXN3, TFRC, SHISAL2B, AKR7A2, IFNGR2, ATP5MK, EEIG2, FCGR3A, OSM, FAU, EIF3K, RPL37A, RAP1B, RAP2A, KBTBD2, IRS2, CD59, OTOA, YPEL5, ID2, WAS, SEZ6L2, GCSH, TMEM176B, CDV3, PRSS8, HBEGF, ACTR2, TRPS1, ERP29, KLHL42, PFDN2, HTRA1, DPM2, FAM177A1, DDIT4, COXFA4, ADCYAP1, SLC22A17, IMPDH2, JUP, BOD1L1, RCAN3, SLC25A4, FLNA, ZNF217, KCNJ6, CPB1, SQOR, RNF130, ETS1, CAPN2, PTS, ATF3, MYO1D, FAP, MZT2A, SMIM14, RALA, JUND, NDUFA5, RNF168, ATP2B1, TACSTD2, SCO2, TSPYL4, GDF15, FCHO2, SGSH, CAPG, ABI1, AP1S1, GPI, KDM2B, ATP1B3, MZT2B, RIT1, EIF2AK4, MALT1, DAAM1, BCAP31, ZFYVE16, ETV6, S100A11, APOC2, RASSF7, EEF1D, RGS4, SNX10, RPL18A, DEK, SCAF11, IER5L, WIPI1, NR3C1, SCAMP5, MAP4, AHNAK
Column: Table1.xlsx-Table_S1-Supplementary_Table_1_Differentially_Expressed_Genes_DEGs_Between_Type_2_Diabetes_T2D_and_Nondiabetic_ND

Genes (149): NR0B1, INVS, CACNA1C, SLC2A1, SMAD4, CACNA1S, ABCB6, PIEZO1, TXNRD2, KCNN4, CLDN10, CA5A, TDP2, CTNS, HSD11B2, GEMIN4, NDUFAF6, SCN5A, CAV3, SLC30A9, SLC2A2, KCNJ2, INSR, SAMD9, ELP1, WNK4, ALDOA, TP53, BSND, LYST, PKHD1, MRAP, SLC5A1, CPOX, HSD3B2, PRF1, NUP214, ZNRF3, ALAD, ALG12, SLC12A3, ANK2, SLC34A1, COL3A1, POLG2, SETD2, EIF2AK3, NNT, CYP11A1, FOCAD, CALM2, PLVAP, TLR3, CLCNKB, NR3C2, AVPR2, SLC26A3, SLC4A1, AQP2, SCN4A, KCNE3, TRDN, HMBS, GABRA3, WNK1, KCNJ1, ARNT2, KCNQ1, NDUFB8, OBSCN, BMPR1A, DEF6, DSG1, KCNJ5, KCNJ10, PBX1, SLC4A2, SLC12A1, CYP11B2, LPIN1, PRKAR1A, ATIC, MC2R, IL36RN, TSFM, KCNE2, AP1S3, FGFR1, CACNA1D, NR3C1, TICAM1, TBX5, KCNE1, CLCN2, KLHL3, TBX19, IRF4, OCRL, MT-CO3, KCNJ18, TBK1, SNTA1, CDH23, SLC4A4, DZIP1L, ALG8, CTNNB1, PPOX, AKAP9, SYK, CUL3, TRAF3, USP8, SCNN1A, SARS2, SCN10A, RYR1, UNC93B1, NFKB2, UNC45A, ATP6V0A4, CASR, FXYD2, CYP11B1, TERT, PAX2, CYP17A1, SCN4B, SCNN1G, EHHADH, GATM, CLCNKA, MT-CO1, CA12, AIP, MAGED2, SCNN1B, ATP1A1, PKD2, CDKN2A, CALM3, SERPINA6, RRAGD, KCNH2, NOS1AP, POR, CALM1, STAR, GCSH
Column: Table1.xlsx-Table_S2-Unnamed_1

Genes (16): NR3C1, TBK1, CALM1, CLDN10, TDP2, FXYD2, ATP1A1, UNC93B1, MT-CO3, MT-CO1, CTNNB1, PBX1, SYK, NUP214, CACNA1D, FGFR1
Column: Table1.xlsx-Table_S3-Supplementary_Table_3_Differentially_Expressed_ABRGs_Between_T2D_and_ND

Genes (7): UNC93B1, TDP2, CACNA1D, CLDN10, NUP214, ATP1A1, CALM1
Column: Table1.xlsx-Table_S5-Supplementary_Table_5_Protein_Sequences_of_7_Hub_ABRGs_Used_for_AlphaFold3_Prediction; Table1.xlsx-Table_S6-Supplementary_Table_6_Correlation_Analysis_of_7_Hub_ABRGs

Genes (51): IL4, IL9, IL19, IL10, OSM, IL17A, IL31, TSLP, IL7, GDNF, TNFSF12, IL27, TNFSF15, VEGFA, IL20, HGF, C5, TNFSF8, TNFSF18, EGF, TNFSF13B, IL13, IL17C, IL17B, TNFSF11, CD40LG, C3, IL22, IL15, IL36RN, IL25, IL11, LIF, IL5, IL17F, CD70, IL17D, IL3, IL21, TNFSF10, KITLG, IL2, IGF1, IL18, TPO, TGFB1, IL24, IL34, IL6, IL33, TNFSF14
Column: Table1.xlsx-Table_S8-Supplementary_Table_8_Enrichment_Scores_ES_for_Cytokine_Responses_Using_Immune_Response_Enrichment_Analysis_IREA

Genes (39): CATSPERZ, ITPKB, CACNA1D, PHKB, PRKG1, CAMK2A, NUP214, KCNMB2, CAMK2B, NOS1, CALM1, RYR1, ATP1A4, ITPKA, ATP1B4, CNPY3, FXYD1, PHKA2, CLDN16, NUP62CL, PPP3CA, CATSPERQ, CACNA1S, ATP1A1, DCDC2, FXYD2, KIAA0319, CACNB3, PHKG1, CACNA1F, PHKA1, KCNMB4, CACNA1E, CACNA1C, CATSPERE, CACNG6, CLDN10, ATP1A3, CACNA1B
Column: Table1.xlsx-Table_S9-Supplementary_Table_9_Network_Analysis_of_7_Hub_ABRGs_Using_STRING

Genes (51): PRKG1, CALM1, KIAA0319, FXYD2, CATSPERE, CAMK2A, CAMKK1, CAMK2B, NOS1, TDP2, PPP3CA, CACNA1E, CACNA1C, KCNMB2, PHKG2, CACNB3, KCNN2, NXT2, PHKB, NUP214, CLDN23, ITPKC, CATSPERQ, SNUPN, ATP1A3, ATP1B4, PRKG2, KCNJ5, CACNA1S, CLDN16, ITPKA, NRGN, ATP1A4, RYR1, SLC9A1, PHKA1, PHKG1, CATSPERZ, CACNA1D, DRC9, CACNA1F, ITPKB, NUP62CL, CATSPERH, FXYD1, RYR2, CACNG6, KCNMB4, PPP3CB, PHKA2, UNC93B1
Column: Table1.xlsx-Table_S9-Unnamed_1

Genes (16): RYR1, PRKG1, CACNB3, ATP1A1, CATSPERZ, CACNG6, CALM1, CACNA1C, ATP1A4, CACNA1D, CATSPERH, CATSPERE, CATSPERQ, PRKG2, CACNA1F, CACNA1S
Column: Table1.xlsx-Table_S_10-Unnamed_1; Table1.xlsx-Table_S_11-Supplementary_Table_11_Upset_Plot_Results_of_Six_Algorithms

Genes (52): ARID3A, NFIC, TFAP2A, USF2, UNC93B1, ELK1, STAT3, TP53, FOXL1, CEBPB, EN1, NRF1, NFYA, CALM1, FOXA1, HINFP, MAX, SP1, FOXC1, USF1, GATA3, CLDN10, PRRX2, IRF2, EGR1, TEAD1, PPARG, ELK4, E2F1, E2F6, HOXA5, POU2F2, CREB1, SREBF1, ESR1, SRY, NR3C1, RUNX2, NUP214, ATP1A1, JUND, NFKB1, STAT1, PAX2, GATA2, FOXI1, NKX3-2, CACNA1D, TP63, YY1, TDP2, HNF4A
Column: Table1.xlsx-Table_S_12-Unnamed_1

Genes (28): SREBF1, NFYA, USF2, HOXA5, JUND, E2F6, ARID3A, TFAP2A, NR3C1, NFIC, EN1, ELK4, HINFP, USF1, STAT1, TEAD1, FOXC1, FOXL1, NKX3-2, PRRX2, FOXI1, PAX2, CEBPB, MAX, POU2F2, NRF1, RUNX2, PPARG
Column: Table1.xlsx-Table_S_13-Supplementary_Table_13_Overlap_of_TFs_Across_Three_Databases

Genes (108): GFI1B, ZEB1, TFDP1, MBD2, MYBL2, ARID4B, SCRT1, ZNF382, HDGF, ZNF83, RAD21, JUN, CHD1, HDAC1, ZNF423, HIC1, WT1, FOXA3, MTA1, NR2F6, ZNF143, HMG20B, ATF1, GATAD2B, ZFP37, MBD1, SP3, TRIM22, MNT, KLF7, LEF1, SMARCE1, ZNF324, NFE2, MAZ, SMARCA4, RCOR2, GTF2F1, ZNF175, ZNF121, SP7, ZNF644, GLIS1, ELF1, TARDBP, ZNF2, FOXJ2, ZNF341, HBP1, RARA, CUX1, ZFP2, CHD2, ZBTB1, DRAP1, GLI4, ZNF76, ZNF580, MIXL1, POLR2A, THAP1, SOX5, MLLT1, CEBPZ, HMBOX1, CEBPG, KLF13, BCL11A, KLF9, TEAD3, NR2F2, KLF4, SIN3A, TGIF2, MBD4, INSM2, SIRT6, SMAD5, GTF2A2, SCRT2, HNF4G, GTF2E2, DNMT1, WRNIP1, MYNN, TBX21, ZNF24, ZBTB17, ZNF146, TSHZ1, EED, IRF1, ARID1B, RFXANK, ZBTB7A, HMG20A, BACH1, ZNF558, SSRP1, GABPA, ZNF394, NFYC, ZNF101, SMARCA5, GMEB2, TAF7, ZFP64, E2F5
Column: Table1.xlsx-Table_S_13-Unnamed_1

Genes (33): TBX2, FOXM1, TCF4, GATA1, SIN3B, MITF, EP300, SOX9, SPI1, CTCF, SOX2, MYCN, KLF6, TAL1, E2F4, TFAP2C, RUNX1, FOXP1, MYC, TET1, HAND2, ZFX, SMAD3, TFCP2L1, KDM2B, NANOG, FLI1, MTF2, AR, KLF1, POU5F1, ATF3, ZMYND8
Column: Table1.xlsx-Table_S_13-Unnamed_2

Genes (13): EGR1, ESR1, SRY, NFKB1, HNF4A, CREB1, GATA2, GATA3, FOXA1, TP53, TP63, YY1, E2F1
Column: Table1.xlsx-Table_S_13-Unnamed_4

Genes (6): GATA4, ETS1, NFE2L2, SMAD4, CREM, SUZ12
Column: Table1.xlsx-Table_S_13-Unnamed_5

Paper: PMC12391075
